Paper: PMC8037172
Gene lists read by software from the paper's tables and supplementary files (Rummagene). Names were converted to human gene symbols, whatever the organism studied; row order is not kept.

Column: cancers-13-01589.nxml--Inhibitory_KIRs
Caption: binding to classical major histocompatibility complex (MHC) class I molecules HLA-A, -B, and -C (**Table 1**)  Inhibitory and activating killer cell immunoglobulin-like receptors (KIRs) and their human leukocyte antigen (HLA) class I ligandsKIR2DL1KIR2DL2KIR2DL3KIR2DL4KIR2DL5KIR3DL1KIR3DL2KIR3DL3Activating KIRsKIR2DS1KIR2DS2KIR2DS3KIR2DS4KIR2DS5KIR3DS1
Genes (13): KIR2DL3 KIR3DS1 KIR2DS5 KIR2DS2 KIR2DL2 KIR2DL4 KIR2DS1 KIR3DL2 KIR3DL3 KIR2DS3 KIR3DL1 KIR2DL1 KIR2DS4
